Gene lists read by software from the paper's tables and supplementary files (Rummagene). Names were converted to human gene symbols, whatever the organism studied; row order is not kept.

Genes (5): CRP, GPT, NR3C2, SOD1, TG
Column: 12902_2024_Article_1564.nxml-Table_4-Unnamed_0

Paper: PMC10962197
